Paper: PMC7218165
Gene lists read by software from the paper's tables and supplementary files (Rummagene). Names were converted to human gene symbols, whatever the organism studied; row order is not kept.

Column: fimmu-11-00826.nxml--Marker
Caption: Passage 2 to **3**  Human panelCD14CD31CD33CD34CD45CD73CD90CD105CD146CD235a
Genes (9): GYPA THY1 NT5E MCAM CD33 PECAM1 CD14 PTPRC CD34
